Paper: PMC10920107
Source: Rummagene, which extracts columns of genes from supplementary tables. Genes are given as human symbols even where the study used another organism, and not in the table's order.

Column: main.nxml-Table_3-Gene
Genes (7): RBM38 PYCARD SLAMF6 BCL11B GATA3 FES AIM2
